Source: Rummagene, which extracts columns of genes from supplementary tables. Genes are given as human symbols even where the study used another organism, and not in the table's order.

Genes (6): CXCL2, KRT17, KRT72, S100A9, GAPDH, S100A7
Column: ccid-16-2585.nxml--RNA
Caption: taken as the final result. The primers used in the qRT-PCR are shown in **Table 1**  RT-qPCR PrimersKRT6KRT17S100A7S100A9CXCL2GAPDH

Paper: PMC10519428
